Source: Rummagene, which extracts columns of genes from supplementary tables. Genes are given as human symbols even where the study used another organism, and not in the table's order.

Genes (12): SDHB, SDHD, VHL, SDHC, SDHA, SDHAF2, NF1, FH, RET, MDH2, TMEM127, MAX
Column: v1.xml-Table_2-Gene

Paper: PMC7470624
